Paper: PMC3819026
Source: Rummagene, which extracts columns of genes from supplementary tables. Genes are given as human symbols even where the study used another organism, and not in the table's order.

Column: SCI2013-387324.nxml--Antibody
Genes (6): ALCAM CD44 ITGB1 NT5E PTPRC THY1
